Gene lists read by software from the paper's tables and supplementary files (Rummagene). Names were converted to human gene symbols, whatever the organism studied; row order is not kept.

Genes (24): CCN1, CD160, CD5, CXCL13, FASLG, FCER2, FGF19, GAL, IL12B, LAIR2, LILRB4, LTA, NCR1, REG4, SIGLEC6, SIT1, SMOC2, ST3GAL1, THPO, TNFRSF13B, TNFRSF4, TNFRSF9, TNFSF13B, XCL1
Column: jitc-2021-004223.nxml--Plasma_protein
Caption: in immune system regulation, suggesting that JAK1 inhibition may negatively affect the immune response (**table 4**)  Plasma proteins differentially expressed with itacitinib plus epacadostat or parsaclisib treatmentTreatment group A: itacitinib 300 mg plus epacadostat 300 mg (n=12)NCR1IL2-RATNFSF13BCYR61FGF-19GALTreatment groups B-1 and B-2: itacitinib 300 mg plus parsaclisib 10 mg (n=12)CD160CXCL13FCER2TNFRSF9XCL1FASLGSIGLEC6IL12TRANCE†CD5FcRL2TNFBIL-12BFcRL6SIT1LAIR-2TNFRSF4LILRB4TNFRSF13BMUC-16ST3GAL1REG4SMOC2Flt3LTHPO

Paper: PMC8921936
